Paper: PMC12053979
Gene lists read by software from the paper's tables and supplementary files (Rummagene). Names were converted to human gene symbols, whatever the organism studied; row order is not kept.

Column: mmc2.xlsx-Supplemental_Data_1-Unnamed_4; mmc3.xlsx-Supplemental_Data_2-Unnamed_6; mmc4.xlsx-Supplemental_Data_3-Unnamed_6
Genes (432): ABL1, ACAN, ACE2, ACVRL1, ADAMTS13, ADGRE2, ADM, AGR2, AGRP, ALCAM, AMIGO2, AMN, ANG, ANGPT1, ANGPT2, ANGPTL3, ANGPTL4, ANXA1, APOM, APP, AREG, ARG1, ARSA, ARSB, ARTN, ASAH2, AZU1, BCAM, BCAN, BGN, BID, BOC, BST1, BTC, C2, CA1, CA13, CA2, CA3, CA4, CA6, CA9, CADM3, CALR, CAMKK1, CAPG, CASP3, CCDC80, CCL11, CCL13, CCL14, CCL15, CCL16, CCL17, CCL18, CCL19, CCL2, CCL20, CCL21, CCL23, CCL24, CCL25, CCL28, CCL3, CCL5, CCL7, CCL8, CD109, CD163, CD177, CD200, CD200R1, CD207, CD209, CD244, CD27, CD274, CD300C, CD38, CD4, CD40LG, CD48, CD59, CD70, CD83, CD84, CD93, CDH1, CDH2, CDH3, CDH5, CDH6, CDNF, CDON, CFC1, CFHR5, CGA, CHI3L1, CHIT1, CHL1, CLEC11A, CLEC1B, CLEC7A, CNDP1, CNTN1, CNTN2, CNTN4, CNTN5, COL18A1, COLEC12, CPE, CRTAM, CSF1, CST3, CST5, CST6, CTSC, CTSD, CTSF, CTSH, CTSS, CTSV, CTSZ, CX3CL1, CXCL1, CXCL10, CXCL11, CXCL12, CXCL13, CXCL16, CXCL5, CXCL6, CXCL8, CXCL9, DCN, DCTN2, DDC, DDR1, DIABLO, DKK3, DKKL1, DLL1, DNAJB1, DPP7, DSC2, EDA2R, EDAR, EFEMP1, EFNA4, EGF, EGFR, EIF5A, ENG, ENO2, ENPP7, ENTPD5, EPHA2, EPHB4, EPHB6, EPO, ERBB2, ERBB3, ERBB4, ESAM, ESM1, F11, F7, FAM3B, FAP, FAS, FASLG, FCER2, FCGR2A, FCGR3B, FCN2, FCRL3, FETUB, FGF19, FGF2, FGR, FLRT2, FLT4, FRZB, FSTL3, GCG, GDF15, GDNF, GFRA2, GFRA3, GHRL, GNLY, GP1BA, GPNMB, GRAP2, GRN, GZMA, GZMB, GZMH, HAVCR2, HGF, HS6ST1, HTRA2, ICAM1, ICAM2, ICAM3, ICOSLG, IDUA, IFNG, IFNGR1, IGF1R, IGF2R, IGFBP1, IGFBP3, IGFBP6, IGFBP7, IL10, IL10RA, IL10RB, IL12B, IL12RB1, IL13, IL13RA1, IL16, IL17A, IL17D, IL17RA, IL17RB, IL1R1, IL1R2, IL1RN, IL2, IL20RA, IL27, IL36R, IL4, IL4R, IL5, IL6, IL6R, IL7, IL7R, ITGAV, JAM2, JUN, KIT, KLK11, KLK12, KLK13, KLK6, KYNU, LAG3, LAYN, LCN2, LEP, LGALS7, LGMN, LIFR, LILRB1, LILRB2, LRP1, LTA, LTA4H, LTBR, LY9, LYN, LYPD3, LYVE1, MAPT, MASP1, MATN2, MATN3, MB, MBL2, MEPE, MET, METAP1, MFGE8, MIA, MIF, MMP10, MMP12, MMP2, MMP3, MMP7, MMP9, MPO, MRC2, MSLN, MSR1, NAAA, NBL1, NCAM1, NCR1, NGF, NID1, NID2, NOTCH1, NPPB, NRP1, NTF3, NTF4, NTRK2, NTRK3, OMD, OSM, P4HB, PAPPA, PARK7, PCSK9, PDCD1LG2, PDGFC, PDGFRA, PDGFRB, PEBP1, PECAM1, PGF, PGLYRP1, PI3, PLA2G7, PLAUR, PLXNB2, PPIB, PPY, PRDX1, PRDX5, PRDX6, PRKCQ, PROC, PROK1, PRSS2, PRSS27, PRTN3, PSMA1, PTN, PTPN6, RARRES2, RASA1, REG1A, REG4, RELT, REN, RET, RETN, RGMA, RGMB, ROBO2, ROR1, RSPO3, RTN4R, S100A12, S100A4, SCARB2, SCARF1, SCARF2, SELE, SELL, SELP, SERPINA5, SERPINA7, SEZ6L2, SFTPD, SH2D1A, SIGLEC1, SIGLEC6, SIGLEC7, SIRT2, SLAMF7, SOD1, SOD2, SORCS2, SOST, SPARC, SPARCL1, SPINT1, SPINT2, SPOCK1, SPON1, SPP1, SRC, STC1, STIP1, TACSTD2, TEK, TF, TFF2, TFF3, TFPI, TGFBI, TGFBR2, TGFBR3, THBS2, THBS4, THPO, TIE1, TIMP1, TMPRSS15, TNC, TNF, TNFRSF10A, TNFRSF10B, TNFRSF11A, TNFRSF11B, TNFRSF12A, TNFRSF13B, TNFRSF14, TNFRSF19, TNFRSF1A, TNFRSF1B, TNFRSF21, TNFRSF4, TNFRSF6B, TNFRSF9, TNFSF11, TNFSF12, TNFSF13B, TNFSF14, TNNI3, TP53, TRRAP, TSLP, TUBGCP5, TYRO3, UNC5C, VCAM1, VEGFA, VEGFC, VEGFD, WFIKKN1, WFIKKN2, WIF1, XCL1, YES1

Column: mmc2.xlsx-Supplemental_Data_1-Unnamed_7; mmc3.xlsx-Supplemental_Data_2-Unnamed_9
Genes (482): ABL1, ACAN, ACE2, ACP5, ACVRL1, ADAMTS13, ADAMTS15, ADGRE2, ADM, AGER, AGR2, AGRP, ALCAM, AMIGO2, AMN, ANG, ANGPT1, ANGPT2, ANGPTL3, ANGPTL4, ANXA1, APOM, APP, AREG, ARG1, ARSA, ARSB, ARTN, ASAH2, AZU1, BCAM, BCAN, BGN, BID, BMP6, BOC, BST1, BTC, C2, CA1, CA13, CA2, CA3, CA4, CA6, CA9, CADM3, CALR, CAMKK1, CAPG, CASP3, CCDC80, CCL11, CCL13, CCL14, CCL15, CCL16, CCL17, CCL18, CCL19, CCL2, CCL20, CCL21, CCL23, CCL24, CCL25, CCL28, CCL3, CCL5, CCL7, CCL8, CCN4, CD109, CD163, CD177, CD200, CD200R1, CD207, CD209, CD244, CD27, CD274, CD300C, CD38, CD4, CD40LG, CD48, CD59, CD70, CD83, CD84, CD93, CDH1, CDH2, CDH3, CDH5, CDH6, CDNF, CDON, CFC1, CFHR5, CHI3L1, CHIT1, CHL1, CLEC11A, CLEC1B, CLEC7A, CNDP1, CNTN1, CNTN2, CNTN4, CNTN5, COL18A1, COLEC12, CPE, CRTAM, CSF1, CSF3, CST3, CST5, CST6, CTSC, CTSD, CTSF, CTSH, CTSS, CTSV, CTSZ, CX3CL1, CXCL1, CXCL10, CXCL11, CXCL12, CXCL13, CXCL16, CXCL5, CXCL6, CXCL8, CXCL9, DCN, DCTN2, DDC, DDR1, DIABLO, DKK1, DKK3, DKK4, DKKL1, DLL1, DNAJB1, DPP7, DSC2, EDA2R, EDAR, EFEMP1, EFNA4, EGF, EGFR, EIF5A, ENG, ENO2, ENPP7, ENTPD5, EPHA2, EPHB4, EPHB6, EPO, ERBB2, ERBB3, ERBB4, ESAM, ESM1, F11, F3, F7, FAM3B, FAP, FAS, FASLG, FCER2, FCGR2A, FCGR2B, FCGR3B, FCN2, FCRL3, FETUB, FGF19, FGF2, FGF23, FGR, FLRT2, FLT3LG, FLT4, FRZB, FST, FSTL3, FUT5, GCG, GDF15, GDF2, GDNF, GFRA1, GFRA2, GFRA3, GH1, GHRL, GNLY, GP1BA, GPC5, GPNMB, GRAP2, GRN, GZMA, GZMB, GZMH, HAVCR2, HBEGF, HGF, HS6ST1, HSPB1, HTRA2, ICAM1, ICAM2, ICAM3, ICOSLG, IDUA, IFNG, IFNGR1, IGF1R, IGF2R, IGFBP1, IGFBP2, IGFBP3, IGFBP6, IGFBP7, IL10, IL10RA, IL10RB, IL12RB1, IL13, IL13RA1, IL15RA, IL16, IL17A, IL17D, IL17RA, IL17RB, IL18BP, IL18R1, IL1A, IL1R1, IL1R2, IL1RN, IL2, IL20, IL20RA, IL22RA1, IL24, IL2RA, IL33R, IL36R, IL4, IL4R, IL5, IL5RA, IL6, IL6R, IL7, IL7R, JAM2, JUN, KDR, KIT, KLK11, KLK12, KLK13, KLK14, KLK6, KLK8, KYNU, LAG3, LAYN, LCN2, LDLR, LEP, LGALS3, LGALS4, LGALS7, LGALS8, LGALS9, LGMN, LIFR, LILRB1, LILRB2, LRP1, LRPAP1, LTA4H, LTBR, LY9, LYN, LYPD3, LYVE1, MAPT, MASP1, MATN2, MATN3, MB, MBL2, MDK, MEPE, MET, METAP1, METAP2, MFGE8, MIA, MICA, MIF, MMP1, MMP10, MMP12, MMP2, MMP3, MMP7, MMP9, MPO, MRC2, MSLN, MSR1, MSTN, NAAA, NBL1, NCAM1, NCR1, NGF, NID1, NID2, NOTCH1, NOTCH3, NRCAM, NRP1, NTF3, NTF4, NTRK2, NTRK3, OLR1, OMD, OSM, P4HB, PAPPA, PARK7, PCSK9, PDCD1LG2, PDGFA, PDGFB, PDGFC, PDGFRA, PDGFRB, PEBP1, PECAM1, PGF, PGLYRP1, PI3, PIGR, PLA2G7, PLAT, PLAU, PLAUR, PLXNB2, PPIB, PPY, PRDX1, PRDX5, PRDX6, PRKCQ, PROC, PROK1, PRSS2, PRSS27, PRTN3, PSMA1, PTN, PTPN6, RARRES2, RASA1, REG1A, REG4, RELT, REN, RET, RETN, RGMA, RGMB, ROBO2, ROR1, RSPO3, RTN4R, S100A12, S100A4, SCARB2, SCARF1, SCARF2, SELE, SELL, SELP, SERPINA5, SERPINA7, SERPINE1, SEZ6L2, SFTPD, SH2D1A, SIGLEC1, SIGLEC6, SIGLEC7, SIGLEC9, SIRPA, SIRT2, SLAMF7, SOD1, SOD2, SORCS2, SOST, SPARC, SPARCL1, SPINT1, SPINT2, SPOCK1, SPON1, SPP1, SRC, STC1, STIP1, TACSTD2, TEK, TFF2, TFF3, TFPI, TGFB1, TGFBI, TGFBR2, TGFBR3, THBS2, THBS4, THPO, TIE1, TIMP1, TMPRSS15, TNC, TNF, TNFRSF10A, TNFRSF10B, TNFRSF11A, TNFRSF11B, TNFRSF12A, TNFRSF13B, TNFRSF14, TNFRSF19, TNFRSF1A, TNFRSF1B, TNFRSF21, TNFRSF4, TNFRSF6B, TNFRSF9, TNFSF11, TNFSF12, TNFSF13B, TNFSF14, TNNI3, TP53, TSLP, TYRO3, ULBP2, UNC5C, VCAM1, VEGFA, VEGFC, VEGFD, VWF, WFIKKN1, WFIKKN2, WIF1, XCL1, YES1

Column: mmc4.xlsx-Supplemental_Data_3-Unnamed_9
Genes (483): ABL1, ACAN, ACE2, ACP5, ACVRL1, ADAMTS13, ADAMTS15, ADGRE2, ADM, AGER, AGR2, AGRP, ALCAM, AMIGO2, AMN, ANG, ANGPT1, ANGPT2, ANGPTL3, ANGPTL4, ANXA1, APOM, APP, AREG, ARG1, ARSA, ARSB, ARTN, ASAH2, AZU1, BCAM, BCAN, BGN, BID, BMP6, BOC, BST1, BTC, C2, CA1, CA13, CA2, CA3, CA4, CA6, CA9, CADM3, CALR, CAMKK1, CAPG, CASP3, CCDC80, CCL11, CCL13, CCL14, CCL15, CCL16, CCL17, CCL18, CCL19, CCL2, CCL20, CCL21, CCL23, CCL24, CCL25, CCL28, CCL3, CCL5, CCL7, CCL8, CCN4, CD109, CD163, CD177, CD200, CD200R1, CD207, CD209, CD244, CD27, CD274, CD300C, CD38, CD4, CD40LG, CD48, CD59, CD70, CD83, CD84, CD93, CDH1, CDH2, CDH3, CDH5, CDH6, CDNF, CDON, CFC1, CFHR5, CHI3L1, CHIT1, CHL1, CLEC11A, CLEC1B, CLEC7A, CNDP1, CNTN1, CNTN2, CNTN4, CNTN5, COL18A1, COLEC12, CPE, CRTAM, CSF1, CSF3, CST3, CST5, CST6, CTSC, CTSD, CTSF, CTSH, CTSS, CTSV, CTSZ, CX3CL1, CXCL1, CXCL10, CXCL11, CXCL12, CXCL13, CXCL16, CXCL5, CXCL6, CXCL8, CXCL9, DCN, DCTN2, DDC, DDR1, DIABLO, DKK1, DKK3, DKK4, DKKL1, DLL1, DNAJB1, DPP7, DSC2, EDA2R, EDAR, EFEMP1, EFNA4, EGF, EGFR, EIF5A, ENG, ENO2, ENPP7, ENTPD5, EPHA2, EPHB4, EPHB6, EPO, ERBB2, ERBB3, ERBB4, ESAM, ESM1, F11, F3, F7, FAM3B, FAP, FAS, FASLG, FCER2, FCGR2A, FCGR2B, FCGR3B, FCN2, FCRL3, FETUB, FGF19, FGF2, FGF23, FGR, FLRT2, FLT3LG, FLT4, FRZB, FST, FSTL3, FUT5, GCG, GDF15, GDF2, GDNF, GFRA1, GFRA2, GFRA3, GH1, GHRL, GNLY, GP1BA, GPC5, GPNMB, GRAP2, GRN, GZMA, GZMB, GZMH, HAVCR2, HBEGF, HGF, HS6ST1, HSPB1, HTRA2, ICAM1, ICAM2, ICAM3, ICOSLG, IDUA, IFNG, IFNGR1, IGF1R, IGF2R, IGFBP1, IGFBP2, IGFBP3, IGFBP6, IGFBP7, IL10, IL10RA, IL10RB, IL12RB1, IL13, IL13RA1, IL15RA, IL16, IL17A, IL17D, IL17RA, IL17RB, IL18BP, IL18R1, IL1A, IL1R1, IL1R2, IL1RN, IL2, IL20, IL20RA, IL22RA1, IL24, IL2RA, IL33R, IL36R, IL4, IL4R, IL5, IL5RA, IL6, IL6R, IL7, IL7R, JAM2, JUN, KDR, KIT, KLK11, KLK12, KLK13, KLK14, KLK6, KLK8, KYNU, LAG3, LAYN, LCN2, LDLR, LEP, LGALS3, LGALS4, LGALS7, LGALS8, LGALS9, LGMN, LIFR, LILRB1, LILRB2, LRP1, LRPAP1, LTA4H, LTBR, LY9, LYN, LYPD3, LYVE1, MAPT, MASP1, MATN2, MATN3, MB, MBL2, MDK, MEPE, MET, METAP1, METAP2, MFGE8, MIA, MICA, MIF, MMP1, MMP10, MMP12, MMP2, MMP3, MMP7, MMP9, MPO, MRC2, MSLN, MSR1, MSTN, NAAA, NBL1, NCAM1, NCR1, NGF, NID1, NID2, NOTCH1, NOTCH3, NPPB, NRCAM, NRP1, NTF3, NTF4, NTRK2, NTRK3, OLR1, OMD, OSM, P4HB, PAPPA, PARK7, PCSK9, PDCD1LG2, PDGFA, PDGFB, PDGFC, PDGFRA, PDGFRB, PEBP1, PECAM1, PGF, PGLYRP1, PI3, PIGR, PLA2G7, PLAT, PLAU, PLAUR, PLXNB2, PPIB, PPY, PRDX1, PRDX5, PRDX6, PRKCQ, PROC, PROK1, PRSS2, PRSS27, PRTN3, PSMA1, PTN, PTPN6, RARRES2, RASA1, REG1A, REG4, RELT, REN, RET, RETN, RGMA, RGMB, ROBO2, ROR1, RSPO3, RTN4R, S100A12, S100A4, SCARB2, SCARF1, SCARF2, SELE, SELL, SELP, SERPINA5, SERPINA7, SERPINE1, SEZ6L2, SFTPD, SH2D1A, SIGLEC1, SIGLEC6, SIGLEC7, SIGLEC9, SIRPA, SIRT2, SLAMF7, SOD1, SOD2, SORCS2, SOST, SPARC, SPARCL1, SPINT1, SPINT2, SPOCK1, SPON1, SPP1, SRC, STC1, STIP1, TACSTD2, TEK, TFF2, TFF3, TFPI, TGFB1, TGFBI, TGFBR2, TGFBR3, THBS2, THBS4, THPO, TIE1, TIMP1, TMPRSS15, TNC, TNF, TNFRSF10A, TNFRSF10B, TNFRSF11A, TNFRSF11B, TNFRSF12A, TNFRSF13B, TNFRSF14, TNFRSF19, TNFRSF1A, TNFRSF1B, TNFRSF21, TNFRSF4, TNFRSF6B, TNFRSF9, TNFSF11, TNFSF12, TNFSF13B, TNFSF14, TNNI3, TP53, TSLP, TYRO3, ULBP2, UNC5C, VCAM1, VEGFA, VEGFC, VEGFD, VWF, WFIKKN1, WFIKKN2, WIF1, XCL1, YES1

Column: mmc5.xlsx-Supplemental_Data_4-Unnamed_5
Genes (121): ACE2, AGRP, ALCAM, ANGPT2, ANGPTL3, APOM, APP, ARSB, AZU1, BCAM, BCAN, CA1, CA2, CA3, CA6, CCDC80, CCL20, CCL23, CCL24, CCL28, CCL5, CD163, CD200, CD209, CD38, CD59, CD70, CD83, CDH6, CDNF, CHL1, CNTN1, CNTN2, CNTN4, CNTN5, COLEC12, CTSC, CTSZ, CX3CL1, CXCL16, CXCL5, CXCL6, DKKL1, DNAJB1, EDA2R, EFEMP1, ENTPD5, ERBB3, ERBB4, FASLG, GDNF, GHRL, GPNMB, GZMB, GZMH, HS6ST1, IGFBP3, IGFBP6, KIT, KLK13, KYNU, LAYN, LCN2, LEP, LRP1, LYN, MATN2, MB, MEPE, MET, MMP7, NAAA, NID1, NID2, NOTCH1, NTRK2, OSM, PAPPA, PARK7, PGLYRP1, PI3, PLA2G7, PRDX1, PROK1, PRSS2, REG1A, REG4, RELT, REN, RETN, ROBO2, ROR1, RTN4R, SCARB2, SCARF2, SELE, SEZ6L2, SH2D1A, SIGLEC6, SIGLEC7, SIRT2, SOD1, SOD2, SOST, SPINT1, SPON1, TACSTD2, TFF2, TFF3, TFPI, THBS2, THBS4, THPO, TNFRSF12A, TNFRSF21, VEGFA, VEGFC, VEGFD, WFIKKN1, WFIKKN2, YES1
